Paper: PMC9681789
Gene lists read by software from the paper's tables and supplementary files (Rummagene). Names were converted to human gene symbols, whatever the organism studied; row order is not kept.

Column: fgene-13-1039838.pdf-4-Unnamed_1
Genes (10): ANGPTL3, ID4, NLRP3, NSD2, PLCB1, SDK1, SFRP5, SLC30A8, TAC1, ZNF638

Column: fgene-13-1039838.pdf-4-SENP6
Genes (10): C16orf89, CLEC11A, CRTAC1, DLX5, DOCK3, GDF15, NELFA, SLC26A2, TGFBR3L, UBL5

Column: fgene-13-1039838.pdf-8-Unnamed_7
Genes (6): HHIP, PCSK1, PLCD3, SKP2, SRFBP1, UFL1

Column: fgene-13-1039838.nxml--Position_bp
Caption: al., 2007 and days 110 kg (Wang et al., 2015), etc. as shown in **Table 3**  Candidate genes and previous reported QTLs of common selected regions from F ST and XP-CLR analysisGPRC6ASENP6SLC26A2C16orf89CLEC11ANELFADLX5CRTAC1MBD5, ACVR2ANLRP3CLIP2, MEF2B, SLC25A42, CRLF1, GDF15UBL5TGFBR3LDOCK3PDE3BRAB23MSS51, MYOZ1
Genes (13): AMFR, ANGPTL3, BEND6, CDH13, ID4, LDB1, NSD2, PLCB1, SDK1, SFRP5, SLC30A8, TAC1, ZNF638

Column: fgene-13-1039838.nxml--Gene
Genes (14): C16orf89, CLEC11A, CRTAC1, DLX5, DOCK3, GPRC6A, NELFA, NLRP3, PDE3B, RAB23, SENP6, SLC26A2, TGFBR3L, UBL5
